Paper: PMC12049071
Source: Rummagene, which extracts columns of genes from supplementary tables. Genes are given as human symbols even where the study used another organism, and not in the table's order.

Column: 13040_2025_Article_444.nxml-Table_2-AML_proteins
Genes (16): STAT3, KRAS, RUNX1, GFI1, MYC, EHMT2, SPI1, ANXA2, GATA2, GATA1, PSIP1, NPM1, HSPB1, RUNX3, IDH1, NSD1

Column: 13040_2025_Article_444.nxml-Table_3-Fostamatinib
Genes (19): LRRK2, EGFR, TP53, TRIM25, FLT3, APP, MYC, HSPB1, NTRK1, HNRNPL, DAPK1, KRAS, JAK2, NPM1, SRC, MET, KIT, CSF1R, STAT3

Column: 13040_2025_Article_444.nxml-Table_3-Lasofoxifene
Genes (20): NPM1, TGFB1, KRAS, STAT3, MYC, ESR1, GNA15, HSPB1, RGS2, CEBPA, HNRNPL, TRIM25, TP53, LPAR1, ANXA2, CNR2, APP, ESR2, EP300, GATA1

Column: 13040_2025_Article_444.nxml-Table_3-Zinc
Genes (19): KRAS, ESR1, HNRNPL, GSN, TP53, HDAC4, EGFR, APP, FN1, HDAC1, JUP, APOA1, NPM1, PARP1, SH3GL1, MDM2, MYC, APOE, CLU

Column: 13040_2025_Article_444.nxml-Table_3-L-glutamic_Acid
Genes (20): GRM1, MYC, CD44, TRIM25, APP, ELAVL1, TAT, IDH1, GMPS, ADCY7, SGK1, ESR2, NPM1, NTRK1, PHB1, HNRNPL, HSPB1, CEBPA, EGFR, KRAS
